Paper: PMC9499244
Gene lists read by software from the paper's tables and supplementary files (Rummagene). Names were converted to human gene symbols, whatever the organism studied; row order is not kept.

Column: pgen.1010356.s012.docx-0-Gene; pgen.1010356.s015.docx-0-Gene; pgen.1010356.s014.docx-0-Gene; pgen.1010356.s013.docx-0-Gene; pgen.1010356.s001.docx-0-Gene
Caption: **S12**  P-values from burden testing of rare (MAF < 0.01%) loss-of-function and missense variants in genes outlined in this paper on self-reported sleep duration in UK Biobank.(DOCX)  Click here for additional data file
Genes (9): ADRB1, CRY1, CRY2, CSNK1D, GRM1, NPSR1, PER2, PER3, TIMELESS
